Paper: PMC7803626
Gene lists read by software from the paper's tables and supplementary files (Rummagene). Names were converted to human gene symbols, whatever the organism studied; row order is not kept.

Column: main.nxml--1_Gene_Name
Caption: regulated genes at the RNA and protein level (rat and human liver 3D microtissues), **Table 1**  Summary of bioinformatics, transcriptomics and proteomics data showing species differences (yellow highlights) between rat and human liver 3D microtissues at the level of UGT promoters, RNA and protein inductionUGT1A1Ugt1a1Ugt1a2UGT1A4UGT1A6Ugt1a6UGT1A8Ugt1a8UGT1A9Ugt1a9UGT1A10UGT2A1Ugt2a1UGT2A3Ugt2a3UGT2B4Ugt2b4UGT2B7Ugt2b7UGT2B10Ugt2b10UGT2B11UGT2B17Ugt2b17UGT2B15Ugt2b37
Genes (14): UGT1A1, UGT1A10, UGT1A4, UGT1A6, UGT1A8, UGT1A9, UGT2A1, UGT2A3, UGT2B10, UGT2B11, UGT2B15, UGT2B17, UGT2B4, UGT2B7
